Source: Rummagene, which extracts columns of genes from supplementary tables. Genes are given as human symbols even where the study used another organism, and not in the table's order.

Genes (317): MACIR, CDC42EP4, ARL8A, DGAT2, FOXK1, ANXA4, SPATA6, PRKAR2B, KRT35, NBL1, ARMCX4, REPIN1, MND1, NDUFS8, SLCO5A1, PPIA, XCL1, CTXN1, FGF14, ZFYVE28, ERN1, ASB13, USP2, CALCA, TSC22D1, TMEM222, CD248, SOSTDC1, COPB1, PLEKHA7, MDM2, HSPA2, XKRX, MCL1, SMAP2, TNR, PIGH, TNRC6C, COQ2, SIRT6, MED20, EXO1, LRCH4, PDGFA, BORCS8, CARD6, REM1, ALOX12, GUCD1, SLC16A9, SLC49A4, MTFMT, NUP188, KDM7A, DUSP4, RSRP1, GHRHR, EXPH5, METAP2, TMEM144, KANK1, MS4A12, KCMF1, SLC5A8, ITPKC, HMGB2, EPHX4, PTRH1, RHOC, ADRB2, MIS18BP1, CTSA, FAM133B, LAPTM4A, CPLX2, REEP5, LAMC1, ITIH5, TRIM15, GALNT13, PFKP, UPRT, PRMT5, PIM1, ALLC, C6orf118, MTCH1, SMC4, KAZN, ZBTB17, LCAT, GPRC5D, FOXJ3, HINT1, BCL7A, NLRC5, RAI1, ETFA, ANXA10, FAM110C, TRPS1, PDHX, ST6GALNAC2, HPCAL1, POLE, TOP2B, PLEKHG3, EPB41L4B, PNKD, ITGAM, JAK2, MMD, RAP2A, DUSP16, CELSR2, CYP26A1, SRSF7, ARHGAP26, C14orf119, CES5A, APOBEC3D, BCL3, SLC35A1, MAK, F2RL2, ITFG2, COX20, H3C3, TYROBP, CCR4, LZIC, DUSP11, CARS1, SRBD1, NEDD9, TBX3, VAV3, RRM2B, HPD, FRMD6, ATP1B1, RIGI, MBOAT4, DDC, EMP1, SPACA1, MRPS24, FLRT2, STX16, CELF4, RERE, RAB9B, ATIC, PAPSS1, OR4C3, CD70, SDC4, ASIC2, IGBP1, CREBL2, TAGLN2, NF1, PPP1R3F, SYT14, CABLES1, RCN1, ADCY9, CPS1, ELF2, KIAA1191, GPKOW, IFT52, ALDOC, ANGPTL2, GSTT2, ATP2B4, SATB1, DCAF15, ETFB, PIM2, HTRA1, MITF, CREM, PARD6G, STAMBP, ADPRS, ACVRL1, CDKN2C, RAB26, LRRC40, PGR, DNALI1, RP2, MYADM, VAMP5, TMEM217, NDUFB9, VPS54, DONSON, BCAT2, C12orf42, NCMAP, CAPZA3, PDLIM1, MYL4, ZFYVE19, SEC61G, FDFT1, RFX1, DGKH, FAS, CNNM2, PRRC2A, DLK1, RASSF6, GINS3, NCOA5, TOP3A, CBY3, MAPKAPK3, ZNF608, GAS2L3, CAMK2N2, ZNF689, VAV2, SLFN12, TET1, GBP6, CBFA2T2, FAM76B, TAT, COL9A3, HOXB3, MYPOP, HK1, MSX2, RAB24, EPS8, MAPK14, IFT80, IARS2, FPR1, TYMP, FMNL2, GPR137B, TESMIN, DNASE1L2, MBLAC2, PSMB3, TANGO6, TMEM62, RBM25, FDCSP, THAP1, AKIP1, HSPBAP1, ANKFY1, FLRT3, MTFR2, SENP1, MT-ND6, MAP4K4, MAPK11, AMPD1, PKD2, TRMT11, NFATC2, SNX9, NDFIP2, LITAF, SNRPC, NXN, GPR19, PPM1J, BCAS1, SRGAP1, CCKAR, VOPP1, ITGAV, TK1, ATG16L2, HSD11B1, TNFAIP3, SELL, CHIA, RASSF9, ERO1B, COL16A1, REP15, HPGD, MAMDC4, SLC11A2, CRIP1, CACNA2D1, NIPSNAP1, USP54, ATRAID, IL7R, TMEM165, PACS1, NCK1, SLA, CCSER2, H2AC13, ROM1, PLP2, TSC22D3, SLC9A9, SPEM1, MORF4L2, ERP27, SUN5, ITGB3, CENATAC, GAPDH, ISY1, NEUROD2
Column: 41467_2021_22975_MOESM7_ESM.xlsx-4_Genesets_used-Unnamed_79
Caption: the core eTreg cell genes, including BATF, CCND2, CCR8, TNFRSF18, and VDR, (Supplementary Data **4**)  Supplementary Data 4

Genes (319): CSRNP1, ASRGL1, CD40LG, SLC9B1, GNB1, EFR3B, CBLC, DNASE1L1, RTP4, TBCCD1, RXRA, SPMIP10, CCDC141, GINM1, SAT1, GABRR2, RNF32, PRUNE2, MORC2, CNP, XPO6, KATNAL1, FGFBP1, CALR, CTTN, TWSG1, MXD4, YPEL2, CHST15, SLC44A2, CBX5, BIK, CRIM1, KBTBD7, BIRC5, SH3GLB1, SLC25A14, EIF3L, PDLIM1, HOXD13, VPS37A, ABHD6, CRABP1, SAP30BP, PTPN13, RBBP9, CD14, BRIP1, CRELD2, SORL1, TMEM129, SLF2, RAB2A, IL18, PHF21A, FOXP1, STAC2, CHDH, ST3GAL5, CDKN3, IFT38, TRIM21, FOXF2, ITGAE, B3GAT2, CCND2, ITM2B, PRDM2, SPCS1, BID, RPLP0, ANKRD6, ETV7, TUSC1, MAOA, MVK, PF4, PLN, PTGS2, IGSF11, RUVBL1, TNNC1, YPEL4, PLEKHG1, SMYD2, SLC4A1AP, CDK10, GPR18, RSPH9, FLT1, TK1, AGPAT2, INPP4A, SLC6A13, FSCN2, OSBPL1A, ABCB10, GOLT1A, PIERCE1, JUP, TPX2, STX12, SARNP, CD58, ARL13B, C12orf57, XPOT, RBCK1, SPIN4, E2F7, RGPD6, RAPGEF4, TGM6, PUSL1, TNFAIP3, VPREB3, DTL, SLC9A9, B3GAT1, PLAGL1, CTSH, PIK3CA, CRACR2A, CACNG7, BAIAP3, MEMO1, HERC5, CLEC12A, CLNK, ARAP1, MLC1, CKAP2L, PAK1, PSD, CD38, DICER1, CSF2RA, LDLRAD3, TCERG1, EGR2, RORA, SLCO4A1, SEC24D, THOC7, ABCD3, CASP3, SCD5, ST7, TCF19, IKZF4, ATP5PO, SFXN1, IL18R1, PECR, NUDCD2, SNAI3, TRIM10, DYNC1LI2, ADAMTS10, PCDH12, SSR4, RPL3L, CPD, ZKSCAN3, ACVR2B, CCT3, EIF2A, IL1A, BTNL9, NR4A1, TMEM169, MRPL4, HOOK1, ILF2, EPYC, ILK, CSF1, SLC2A1, CHTF8, UTP4, BMP6, FKBP2, FAM20C, AK8, PCNT, FBXL20, MANBA, MAN1C1, UPK1B, STK40, CC2D2A, KLF15, STK39, MYO6, PARVB, LRP4, SLC24A1, HAO2, SERPINF2, IL4R, ADAMTSL4, SLFN13, PDHA1, CCNB2, NOL9, CC2D1B, MYO1C, ATP6V0A2, TMOD2, WASF2, WDR76, HNRNPH3, PHIP, SLC31A2, PLCL2, DDX60, SEMA7A, TUBE1, PTGER3, ELF5, MBOAT4, KIAA0513, LSM14A, AKR1C3, SLAMF6, CACHD1, KIAA0232, KLF3, GPATCH2L, ETV1, NUP160, MVB12A, ELK4, TIPRL, NDUFS6, NR3C1, ALDOA, RIGI, ZNF43, PON2, GBP2, VAT1, RHOB, BHMT, CAMK1D, SHC3, RAPSN, CLTRN, ZCCHC14, CCL22, AMER3, CARD10, SLC26A3, LAX1, PRXL2A, PRKAR2A, CTXN3, SCAPER, INPPL1, RPL30, H6PD, TMEM143, MDM2, CERK, CENPF, POLE2, SLC66A3, CFAP68, ERF, TOR3A, WNT16, HEXIM2, TRAPPC2L, ATRAID, INPP5D, ITM2A, C16orf54, SSBP2, GPRASP3, TGFB1I1, ECH1, USP13, JRK, IFITM2, ZNF790, DNAJA1, PRMT3, EGLN3, H4C1, PPM1H, KRT72, FUT7, WNT8A, NANP, MEF2C, STXBP3, GLRX, WDR43, PPP1R12B, ITGB5, MED20, SNAPC1, MTHFD2, RHOT2, STX17, TGFBR1, TNR, MRPL52, SMAP1, PIK3R5, DCUN1D5, NUP35, GRHPR, PPFIBP2, EPHX1, SUSD1, JADE1, RTN4, BAZ2B
Column: 41467_2021_22975_MOESM7_ESM.xlsx-4_Genesets_used-Unnamed_80
Caption: the core eTreg cell genes, including BATF, CCND2, CCR8, TNFRSF18, and VDR, (Supplementary Data **4**)  Supplementary Data 4

Genes (315): KIN, ZNF213, FBXW8, APC, TRIM52, PNPLA7, STXBP4, RGCC, PSME3, DLGAP3, COPS3, RBPJ, ANXA4, ZEB2, FPR1, A1BG, TNNC1, PLXNB1, GNG10, KIAA1217, ATRNL1, ZSCAN21, PFKM, COX18, LAMTOR2, SIRPA, FBXO38, CDC25B, DTNA, SNN, SLC39A11, RNASEH2C, PAG1, SRRD, H3C1, CRAMP1, VWA3A, HLA-B, UCHL3, LRRC23, RRAGB, PHF13, CDCA2, CEP89, TERT, KRT24, TRIM39, LAMP1, PDCD1LG2, PAPSS1, SIRT3, ASF1B, PSAP, ASIC1, MCRIP1, EHBP1L1, TMEM267, SYNE1, ALDH1A2, TAGAP, BBX, SCUBE3, SP110, CMPK2, EIF3L, ACER3, TPD52, RNF208, SMAD5, RREB1, CD207, SLC71A1, MAGEA12, GK, STX17, LEMD2, LEF1, CTSS, TMEM107, RASSF2, SYNGR4, ST6GALNAC2, ALCAM, SRF, MINDY2, SNX18, MCCC1, NDUFB2, KBTBD11, CERS6, AK1, IRF9, CASP8, GNPAT, HVCN1, PCGF2, EIF4A2, PBK, HOPX, RNF138, BCL2L1, GIGYF2, CRYBB2, RAMP1, IRGM, NOXRED1, STING1, SVIP, PSMC3, MX1, ARHGAP22, CPSF4, LIMD1, ICE2, SDC3, RAB11FIP5, CBX7, MTMR10, ING4, SEMA5B, CARD10, GINS1, C6orf136, MYO1D, MTA2, FADS1, PARD6G, ZCCHC13, POLR2I, BTN2A1, DOCK11, CHRNA5, DAB2IP, TIFAB, GRAP, FCMR, STON1, CRELD2, FMO3, SLC26A2, NDUFA7, DLX6, PRPF19, CLEC14A, SARAF, DYRK3, NUP35, PCCB, WDR83OS, ADAMTS9, PRDM5, DZIP3, ZBED5, NAMPT, BRS3, LRIG1, ARMCX4, TRIM22, EMC4, CDKN1A, CABP1, CFAP184, TMEM143, POLG, CHI3L1, SLK, SMPD3, SLCO1A2, DSTN, LACTB2, UBE2J2, ADGRE1, HLA-A, TSPYL1, ZEB1, MYOM1, SYCP3, ARHGAP19, SEMA3E, B4GALT3, ABCA1, CDKN2AIP, KCNJ8, EYA2, CCDC136, PPP3CC, PDGFD, PODN, SRPX, ETV5, RABEP2, IFITM3, DRC3, SLC66A2, USP14, ABCB7, CD46, RDH12, ARHGAP9, CRLS1, ATP5F1C, DNAJA2, CALCA, EZR, EPS15, JADE2, PROS1, DNASE1L2, XPO5, PRKAR2B, HILPDA, HTATIP2, SLC30A5, KIF5C, ACSL4, SSC5D, ARMCX5, TECPR1, CUX1, WDR35, TBC1D4, CASKIN2, ANXA5, FRMD4B, ATG9A, RNFT2, CCR8, MKI67, DNAJB11, FAM171B, COA3, HACL2, CABLES1, CTSZ, DCAF7, IFI6, PPIL6, PCDHB3, FGF7, GBP4, ST13, RAB33A, LY9, CFAP107, ZP3, TENT5A, TDRKH, SUV39H1, NEO1, MDM2, HRAS, MAGI1, RNF166, MAGED2, C2, CLDN7, ARIH2, HIPK2, IPCEF1, HLA-E, TNFSF12, EVA1B, OSBPL5, PCP4, USP42, DNAJC15, ENTPD1, MORN1, SETDB2, CD72, FBXL3, TOR1A, CDCP1, CRYL1, ATP5MC2, H2AC25, EMC6, CAP2, LCK, NGDN, RAP2C, RELN, ALG9, SUMO4, ANTXR1, ADIPOR1, HMCES, KBTBD7, CREG1, KRT36, CASK, CCL22, NEFM, DAP, CNGA1, CRISP3, RAD21, SMPDL3B, SPACA1, DPP6, EPC1, CARS1, ANAPC7, STRAP, GADD45G, CFAP298, SUCNR1, SIRT7, USP40, LGALS1, PMF1, PMEPA1, TFF2, RAC2, PSME2
Column: 41467_2021_22975_MOESM7_ESM.xlsx-4_Genesets_used-Unnamed_81
Caption: the core eTreg cell genes, including BATF, CCND2, CCR8, TNFRSF18, and VDR, (Supplementary Data **4**)  Supplementary Data 4

Genes (321): DUSP14, PIK3R1, INCENP, HSPA9, GP9, MYO1C, PIGY, PLAC1, PAQR3, CYP1A1, TAS2R9, TMEM94, FBN2, DIABLO, PPIF, KPNA2, NDST1, STAT4, C7orf25, PTGER4, ETS2, SIPA1L2, HOXC13, ISG20, SLC16A6, IRS4, NACAD, TCF3, MYH8, CDK5RAP1, SLC38A10, BLTP2, FAM193B, PON3, CABP2, PPIG, IAH1, ERCC1, LRRC8C, XXYLT1, USP36, THUMPD2, CASP9, GBP3, DIO1, MRTO4, SNX9, XIRP1, HAUS4, RAMP1, PIP4K2B, HS3ST3A1, CAST, IL6ST, IFNG, RNASEH2B, CHCHD7, ZDHHC20, WDR76, ROCK2, TTC27, PIGX, MC3R, EPS8, FPR3, HS2ST1, PABPC1, CBY3, CD8B, CDH20, PPP1R12C, RFLNB, TUBB2A, ARHGAP20, ZFYVE26, NRN1, SSX1, ANXA4, NTRK1, MX1, SGMS1, SCHIP1, RAMAC, ITGB5, CXCR3, REPIN1, RHOG, MINPP1, INAFM2, FOSL2, ST3GAL5, TFR2, CLDN18, LRRC8D, HLA-B, CASP8AP2, MUC13, SPSB3, B4GALNT2, RHBDD3, AHR, KANK3, PRG4, GPR6, YPEL5, NCAPD3, RB1, HERC5, FAM111A, TMPRSS15, LRP1, DRG1, TMEM242, EMC3, CSF1, TPP1, BCKDK, PGRMC1, STXBP5L, SPIB, IFITM3, TXK, CDC37L1, C8orf76, SLFN13, INHBE, FASLG, MSRB1, CEACAM1, CMAS, SMCO3, KRTAP19-5, ACAT1, UQCC2, ACTR3B, UBE2D2, NFATC1, TMEM120B, IRF1, CCL4, MAP4K1, CCL13, NUP37, HLA-A, CHFR, IMP3, CTNNAL1, KLF3, EVI2A, DIRAS2, TEX9, CAPN2, DDX60, VEGFC, UBE2J2, LSM3, ADAMTS5, TMEM41B, CCR7, HAVCR1, HHIP, VPS26A, WDR81, KRTAP4-12, WASHC2A, PCYOX1, ABHD8, AP2A1, MGA, PGLYRP4, RPS6KB2, TRIM3, RASGRF1, CD83, CHDH, MS4A4A, MCUB, FSTL3, ORAI2, PLSCR1, NTN4, TASP1, PTPN6, BTG2, CTSW, MMP16, TMEM160, MXD3, TDRD6, GINS1, GALNT10, MAPK13, NUP50, NARS2, BTN1A1, NFKBIA, FGF9, TTLL6, CACYBP, H2AC25, LMO2, ROMO1, CEBPB, DPM3, MRNIP, NCMAP, ACOT11, ARL4C, SLK, NUP62, TENT5C, CCRL2, CASP6, TRMT1L, MTCH2, TBX21, ZDHHC15, MAPKAPK5, LMAN1, KIF2B, NPFFR1, SLC7A5, BAIAP2L1, SEC61A2, IFITM1, KNL1, IL38, RPS28, HPS3, GPATCH3, NHS, PABPC1L, PSAT1, TMSB4Y, THSD7A, PRKAG2, GRK6, CCR3, H2AX, SESN3, RCC1L, PPP1R3F, URI1, TMEM64, BCAT2, BLTP3A, CACNB4, THRB, CCR9, SNN, CDC6, LGMN, RELB, GPR160, MBLAC1, TMEM220, IVNS1ABP, CAMK1D, KIF2A, ARHGEF19, IFIT1B, NUCB2, LAMC1, PIM2, WARS1, TNFSF12, SLC12A4, TES, AURKA, LAMA3, ACVR1B, TRIM56, ITPR1, POLE2, ADAM8, MESD, PPM1D, PRELP, SHMT2, RFC4, DUSP6, GNPAT, FKBP4, GLA, BCL3, GDNF, ZBTB48, F5, R3HCC1L, CD38, ZNF329, FAIM, RNF19A, ZFP41, EIF2AK2, STX11, H2BC4, RPA3, FKBP10, EPSTI1, EIF4A3, NUDT9, DZIP1, DHRS3, PILRA, RNF122, CCDC152, EGR4, FASTKD4, PLG, SSX2IP, PPP1R13B, MYO1B, TNFRSF1B, BAD, OSBP2, NIBAN3, IL2RA, CASP7, FAM107B, KCNE3
Column: 41467_2021_22975_MOESM7_ESM.xlsx-4_Genesets_used-Unnamed_82
Caption: the core eTreg cell genes, including BATF, CCND2, CCR8, TNFRSF18, and VDR, (Supplementary Data **4**)  Supplementary Data 4

Genes (319): TIMM9, FAAH2, RNF182, TMLHE, RGL1, LAMA5, STK36, IPO9, CMPK2, RBBP7, ARRB1, CYFIP1, RIMBP2, GABRR2, GBP1, PFDN2, ITPKB, SH2D2A, EEF1AKMT1, ZNHIT2, FOXS1, PNRC1, SYN2, PDCD6IP, CD81, GLRX, ANAPC11, GP9, CUBN, SORL1, NUDT3, CDC45, L3MBTL2, SRGN, NFKBIA, IFITM1, STIM2, TMEM208, S100A1, BCORL1, MNS1, CLEC9A, ELL2, ZMYM1, DDX51, BACH1, E2F8, RCN1, SQOR, SLC9A2, TM4SF20, TBC1D5, TRAPPC10, ZNF706, NAPA, LYPLAL1, RALYL, BASP1, PSMC1, ALDOA, ARHGAP17, BMPR1A, ME2, CAD, DENND4A, BBOF1, GPRASP1, CCL4, ETFA, NOL9, FIBP, CAPN2, TMEM41A, TRIM21, RAD51AP1, RASL11A, ITGAV, ATP6AP1, GCAT, DYNC1I2, GMEB2, IGF1, SMAD5, FUT2, WNT6, METTL26, LGALS1, MAP3K5, CBX7, STPG3, TMEM127, RSF1, ANLN, TCEAL8, SLC7A3, RMDN2, HAUS7, EFCAB7, PRR36, BYSL, SRXN1, DYNLT1, DCTN3, MTMR14, LMAN2, LY6E, TMEM176A, STN1, HDC, SPI1, ZDHHC14, CDHR4, PIP4K2A, MED26, ADGRG1, IL21R, AKIRIN2, TMEM86A, IP6K1, CHORDC1, CHST11, GDNF, NTRK3, NKX6-1, ORMDL2, FAM131A, HNRNPLL, MEIS1, H6PD, ID2, ENDOD1, SMPD3, RNF213, SIRT5, OLFML2B, ARHGAP35, ERI1, UTP6, UGCG, RASIP1, CFAP20, TRIB2, NEURL1B, EYA2, PTGS2, LCE1A, UBXN6, GPKOW, TCF21, OBP2B, P2RY4, IRF7, ZKSCAN2, BDH1, ZNF697, GMDS, NDE1, MAP3K21, SH3PXD2A, NHLRC3, MBOAT4, SDK2, GLIPR2, VWA5A, ATP5MC3, RAPGEF3, RPP14, METRN, RBM3, CCDC141, WDR3, CACNA1A, RGMB, PRP4K, MEGF6, PPP1R1B, ARV1, PLEKHA2, ZFP36L1, MGAT4B, PDE4D, PTPN13, ST6GAL2, GNG3, NT5DC2, SELENOF, TMEM238, SDF2L1, ATP6V1A, TFIP11, PNCK, AGR2, TNPO2, CGGBP1, ADRB1, CHSY1, PRKCE, CTNNA1, PPP1R14C, AURKB, TRIM5, GPR31, SOCS2, PSME1, RAP1GDS1, CIMIP7, ARHGAP11A, SLC2A8, TTC16, IL1R1, ACBD3, MVK, TMCC3, VIM, CXCL10, MCTP2, PRMT2, CDKN2C, BMP10, TLR6, TSPAN31, LEF1, CASP8, CYP2B6, JARID2, AURKA, BMP4, RTP4, EIF3L, TMEM97, PLCE1, MCUB, GEMIN8, CAMSAP2, CAPG, THAP1, EMG1, TNFSF14, ZSCAN12, CSF2, SYCP1, WDR11, GLS2, DICER1, TDRD7, GUK1, HLA-A, DUS4L, CYP7A1, CCDC33, MRPL20, MOB1A, TENT5A, TNF, TSSK2, ALDH2, DIDO1, TMPO, C11orf58, HEATR5B, BLCAP, HOXD13, PLAAT4, ZMAT1, IRF6, SPOCK2, DNAJB12, CCNB1, GATA3, SDHAF2, TKFC, MAP1S, CD40, TMEM65, ARPC1A, ZEB2, SLC39A1, ZC2HC1C, ANKFN1, UCK2, SFMBT2, DOCK1, PFKL, ABL1, DTNBP1, MELK, PRM2, NRARP, SPATA6, CBFB, KLHDC2, LYZL1, CCDC15, RIN2, PTEN, PPIB, GATA1, ARAP1, TMEM175, KCNJ16, USP44, SERPINA1, IL18R1, NRROS, ARL6IP5, ATXN7L1, ITM2C, INSIG1, DNAJB11, TNK2, RRAGD, NRIP1, MAP4K5, CGAS, EEF1B2, CXCR6, BST2, RBMY1A1, CDK5RAP2
Column: 41467_2021_22975_MOESM7_ESM.xlsx-4_Genesets_used-Unnamed_83
Caption: the core eTreg cell genes, including BATF, CCND2, CCR8, TNFRSF18, and VDR, (Supplementary Data **4**)  Supplementary Data 4

Genes (313): FKBP5, CASS4, ZNF318, DUT, CHAC1, LGALS3, PLAUR, REEP4, ACY1, CMTM5, ADAM9, ATP6V1E1, KLHL6, ZNF608, ABCG4, SLC12A7, HLA-F, GMFB, ZNF773, NUP35, CCDC97, ST8SIA4, WSCD1, PLXNB3, MSANTD2, GPHN, SMURF2, BCKDHB, CACNG7, PRDM16, SPECC1L, TTC14, EEFSEC, HERC3, MRPL41, SMCO4, ISOC1, ITGA10, RCN3, PRMT5, TENT5C, THAP1, RBM38, IL12RB2, CAPZA3, NFU1, CYP1B1, TK1, RGS2, RYR2, ATP11C, MTRFR, FYRD1, UQCRC1, SOWAHC, CLDND1, SLC25A20, CXCL2, CCR7, NDUFAB1, ZBTB1, ARMC1, RNF207, STARD7, AP3D1, ATP13A5, NOC3L, PITX1, ATP5MG, MYBL1, FAM114A1, CYP2U1, NSMCE1, RABGAP1L, CC2D2B, PDE9A, USP47, CKS1B, SPC24, CDCA5, NMRK1, EXOC6B, SLC25A14, NFE2L2, NEU2, HOMER1, CDS1, TMEM97, ATXN2, SPTBN1, B4GALNT4, KDM3B, NEK9, FRMD6, PIM3, DDX60, RAPGEF4, ARHGAP27, ADIPOR2, IL21R, IRF2BP1, MYO10, DDX3Y, FHL2, KLHL36, IMMT, TUBGCP4, METTL21A, RNF125, GZMK, CTAG1A, FCRL1, CRTAM, CDKN1A, FNDC7, GRAMD1B, RNF24, PLAAT3, TTI2, NIPSNAP3B, DMBT1, RBCK1, ZFP36L1, ITM2C, SNX18, RAD51, PLTP, IGSF11, AHNAK, NR4A2, LSR, ZNF180, ZBTB18, ABR, L3MBTL1, SERAC1, PDE4B, IFIT2, TBC1D9B, GABARAPL1, BTG3, BOP1, RMDN2, SAMHD1, H2AZ1, AGT, IFT81, SMPDL3B, MX1, PPP3CA, TBC1D4, VMA22, MYO5A, MTA3, PDE1A, SMAP2, CERK, LCLAT1, ILF2, TREX1, TMEM131L, ZNF516, CISH, HDAC4, RABGEF1, ETV7, ASPM, TMEM139, OSBPL7, TOR3A, CERT1, WASF2, KRT6A, TRIB1, ATP8B3, SMG8, KLF10, FMO4, PURG, FAIM2, PPP1R15A, CDC45, RELCH, LSM2, MRPL19, KRTAP3-1, PHACTR2, USP25, CLGN, CD2, TTC32, BIRC3, CLIP1, TRAPPC9, TBXA2R, NPC2, GALNT10, PLXNB2, PSME2, FDX1, PIGF, YIPF3, TNFSF4, CALU, GP1BA, IQCH, EIF1AY, NPPA, KIAA1217, TMLHE, RASSF5, NMNAT1, PTPRM, FBXO47, PCLAF, ANKRD11, CBLB, EXTL1, DYNLT1, VPS4A, NINJ1, FNTB, IFT80, ZKSCAN4, APBB1IP, THEMIS, ARPP19, PIK3R3, CBR1, BMI1, KCNK3, FXN, KANSL2, GART, SGO1, SH3BGRL, THOC5, RRM2, NEDD4L, NUAK2, JAML, HERC6, CKAP4, KIFAP3, PTPRE, TBX21, CALM3, GPALPP1, CCDC152, CTSF, NOL11, SLCO1A2, HSD17B11, PTPRO, ZNF410, MINAR2, GBP4, FGGY, AMOTL1, FYTTD1, ZNF354C, FAH, SESN1, DNAJB5, PISD, ZBED5, KLRG1, TSPAN5, UTS2B, COL4A5, CD48, CDT1, SRCAP, EDARADD, TFF2, LRRC61, FOXB1, SLC35F1, ASF1B, DCUN1D1, YWHAB, ABI2, SLC25A28, HSD3B1, BRCA2, UBALD2, SHQ1, GCM1, DNAJC19, RRP9, MDFIC, FECH, ARHGAP26, SGCG, LGI4, DCAF4, OIP5, KLF3, TERF2IP, CXCR5, WNT7A, C9orf85, SHTN1, IGF2R, NDRG4, STK32A, MAFA, ARPC4, IMPG1, PCTP, QRSL1, PTOV1, TOR1AIP2
Column: 41467_2021_22975_MOESM7_ESM.xlsx-4_Genesets_used-Unnamed_84
Caption: the core eTreg cell genes, including BATF, CCND2, CCR8, TNFRSF18, and VDR, (Supplementary Data **4**)  Supplementary Data 4

Genes (313): OR10AD1, COQ2, SIX3, STX4, ITGB5, SLC46A1, IL10RB, TTLL4, SPP1, ASNSD1, CNOT8, PDCD1LG2, RHPN1, TRIOBP, BAIAP2, HSPA8, SCRN2, TPH2, SDF2L1, GNS, MATR3, SLC16A5, RHOT2, NEU3, PEAK1, TMED8, H3C14, TCAP, VAV2, OAS2, NCEH1, CD53, CBR3, MTOR, CRYBG1, STK39, PCDH11X, TOP2B, CXCL10, ERMP1, SOHLH1, JUNB, WEE1, RGS16, GARRE1, GOLGA3, PTGS2, PARP9, TRUB1, ZNRF3, TAS2R9, CLCN5, ELF4, F11R, PCLAF, MYH1, SLC25A23, RAB18, ALLC, FAM184A, IL2RA, TTBK2, RAB5IF, NDUFA5, CRELD1, DCTPP1, DAD1, SRSF5, KRT33B, ARHGAP6, FBXO30, BIRC5, SPAST, KLC3, MSR1, SEMA3C, STIP1, MIPOL1, RAB6B, LTA, PRKCD, REEP5, SRXN1, NPEPL1, BEND5, HAUS6, SLCO3A1, FBXO34, METTL6, SLC38A2, ABHD5, THBS4, ZNF184, HPCAL1, STK25, MLXIPL, LZTS1, LOX, TAF9B, ZBP1, XRCC6, ITIH5, USP11, TTF2, ADAMTS20, TMBIM1, METTL9, SPRY1, TSPAN32, FRMD6, ZNF672, GAD1, DPPA5, F5, PPME1, CDON, CALCA, PPP3CC, NDRG2, KMT2E, ABI1, LAS1L, PAX8, TRMT13, SPAG4, PCYT2, TMCO2, VENTX, HIKESHI, RUMY1, KLRC2, SGO2, RAC1, CABLES1, PLEKHS1, RAB33A, ARF6, DNAAF9, TBX21, ISG20, NPFFR1, PLTP, BTF3L4, PILRB, CD40LG, GRK1, PIP4K2A, PGS1, CPPED1, PLEKHA7, CWC25, FEN1, CLCF1, RPL39L, FSTL4, CCDC15, ABTB2, CDK9, IMP4, DHX33, UAP1L1, CALHM6, IL27RA, PROK1, SLC25A28, DHX9, ABCC5, TMEM70, NXF1, ZFP62, CEND1, PLPP1, APOC1, ANP32B, ZEB2, FUT7, DDIT4, ACY1, IFI44L, PLXNC1, ADIPOR1, TPD52L2, ICE2, DARS1, TFCP2L1, IVD, GCLC, DKK1, TMEM62, COPRS, COLQ, CD164, IER3, HS3ST3A1, PRNP, OTUB1, GTF2A1L, RSL1D1, MZB1, CSAD, NME3, ATP2B4, SLC15A3, PCCA, PLCB3, ANGEL1, DPH6, METTL2A, CIMIP5, IFITM10, TNFAIP8, TMEM258, GRHPR, ADGRF1, ANP32E, FASTK, FZD7, LPXN, CCDC82, ANXA2, SELENOI, ADD2, HERC1, BLZF1, MED13, RNF166, AHR, CXCL1, TMEM41A, BYSL, CD38, PCK2, SHKBP1, HHEX, NSUN3, CD276, CLDN10, CCR1, NDNF, KMO, CEP68, AP3B1, TEX12, GLUL, STX6, PLA2G4A, GEN1, TMEM59L, PRXL2A, KAT2B, N4BP1, ALPI, ENC1, GPR20, RPL34, HELLS, DHFR, LBH, KY, CTAG1B, DBF4, HNRNPL, ABTB3, TWF1, BCL2L15, FBXO22, LRRC42, BBS4, SYN1, RGCC, CCDC112, BCL6, CRTC2, N4BP2, IPO5, DUSP1, PALMD, CCNE2, CYP3A43, RAB43, CENPN, MTHFD1L, MT1E, TNFRSF18, APPL2, PTBP1, SENP8, SEC11C, CNGA1, LMAN1L, DUSP16, ADCK5, SNAP29, STMN2, MGAT1, TRMT5, AKIRIN1, FBLL1, IFIH1, CORO2A, MCU, CYSLTR1, TTC39C, FOXO1, SLC9A9, PPM1L, NOL6, CASP12, GDI2, ADH4, CBLN2, TMEM53, NUDT2
Column: 41467_2021_22975_MOESM7_ESM.xlsx-4_Genesets_used-Unnamed_85
Caption: the core eTreg cell genes, including BATF, CCND2, CCR8, TNFRSF18, and VDR, (Supplementary Data **4**)  Supplementary Data 4

Genes (315): SHCBP1, COQ10A, ST8SIA3, TLR4, RPH3AL, FGF6, SERPINI1, EML1, PLCG1, PIK3C2A, RGMB, VWA8, MYOZ2, SPC25, WIPI2, CYSLTR2, ALDOA, TNP1, MLLT3, NYAP1, F2RL1, TMEM220, H2AZ1, RSKR, LANCL3, IL27RA, B4GALT6, SLC24A3, RP9, LGI2, MAP4K3, CD4, CPQ, IL9R, GM2A, TRIM38, TAFA2, MRPL36, RAD21, SLC9B2, RIOK3, CD34, BAIAP3, MAN2A2, ABCA3, BCL2A1, TRIM59, SETD4, POLR1A, CDKL3, TPD52, LEF1, COASY, IL20, CD200, LDHD, CCDC159, RNF220, GNA12, ZMYND10, AHNAK, ISOC1, SKAP2, TTL, LHFPL4, CACNA2D3, ALDH8A1, MYL6, FNBP4, STAT3, FBXL14, LAD1, TNS3, KCNJ8, KIF18A, PBX3, CHD9, E2F8, IL2, OTULINL, LYPD6B, SLC27A2, PEA15, PHRF1, CCDC152, TTC17, SLC9D1, CASP3, TDRD7, ANXA2, CALHM6, COA7, GUCY1A2, SLC4A7, B4GALT5, IMMT, KERA, PXDC1, ARMH3, CFAP107, G0S2, CCDC86, NIBAN1, DDIAS, LSM4, ATP8B4, SEPTIN4, KL, CHRNB3, ADGRA3, IL1R2, PTCD2, TXNDC17, PIAS3, IFITM2, CPSF7, SYNE1, RBM8A, VPS72, FHL1, MAPK10, TMEM160, RAB9A, ZNF740, CCL4, DBF4, AMBP, BMP2, CAMK1D, PPIL3, STRBP, GOT2, RESF1, MRPS15, ELOVL6, CYP4B1, ANK1, BIRC3, NADK, VNN2, P2RX5, MRPL11, RANBP1, GPR151, CRIP2, EIF2S2, ATP11A, RREB1, GADD45A, ATXN7L2, CALU, STC1, FAM110C, ASB13, ACP3, CD209, RGS13, ANKRD6, XXYLT1, COBLL1, KDELR2, NHSL2, RIOK2, KCNN4, COQ7, CEP135, CABP2, GABARAPL1, ADCY6, MPPED1, CTNNB1, ITGAL, DCLRE1A, SYN2, CDX4, CSMD2, CDCA3, SDC4, TRIM34, ESCO1, HMGA1, DCUN1D5, MTLN, AURKA, HOPX, CCL5, FKBP2, LGMN, GYS2, SIX1, MTHFD1, LCA5, CNOT6, METTL8, GJA10, ABCG2, EEF1D, CHD7, TTC9, ETV4, TSGA10, TMEM87A, HGSNAT, BRIP1, CFTR, CSF1R, TMED10, RASGRP3, ZMIZ2, CD24, PRKAG1, OR7D2, GAPDH, RRM2, ASGR1, BST2, MGAM, ATP1B1, STAT2, FGF23, BHLHE40, SNX9, LDHA, VPS26B, MCOLN2, ZBED3, ZNF628, INSYN2B, SLAMF1, PRTN3, TGFBR3, RUVBL1, DCUN1D1, SPRED1, WFDC2, MAP2K1, TMEM208, ESYT2, CHST7, TEF, CXCL3, CD46, CASP7, PGAP2, TMIE, CD2, CD58, SH3RF1, CYP17A1, VANGL1, RPS6KA5, SLC11A2, TLR1, MRM3, IFNAR1, RPL11, TTLL8, MAGI2, PDLIM1, PATJ, TMEM176B, MRTO4, ZSWIM7, STK16, ACVR2A, CENPT, HMGN3, TMEM89, HIF1A, CAPN5, STX16, TAP1, ETFDH, SLC1A5, GABRG2, SYNJ2, PSME4, LZTS3, RND3, RNF5, CCL2, RING1, RFX3, GRPR, PPAT, SEC61A2, GEM, FOSL2, LONP2, SLC36A4, BCL2L1, ANGPT2, CFAP97, CDT1, STARD3, TRPM1, NXPE3, IST1, PRKCD, PGLYRP1, POLK, CETN2, HASPIN, SCCPDH, RELL2, PIK3CG, ZNF613, ATF7IP2, TULP4, PIM1, CBX5, NR2E3, PCP4, TACC2, MIGA1
Column: 41467_2021_22975_MOESM7_ESM.xlsx-4_Genesets_used-Unnamed_86
Caption: the core eTreg cell genes, including BATF, CCND2, CCR8, TNFRSF18, and VDR, (Supplementary Data **4**)  Supplementary Data 4

Genes (313): PNO1, ABCC1, ZBTB10, CAT, CASKIN2, SMAD7, SLC7A4, PDLIM1, HEXB, LGALSL, HK1, TRIP12, LMNB1, TUBB, DAG1, MIA2, CD96, KCNH2, RGS1, GIMAP6, SLC1A4, ABCC12, CYTH2, CCNL2, AP3S2, ZNF207, ARID3B, VAV3, RHBDF2, ADIPOR2, PDLIM2, PPP1R3C, CH25H, ZBTB4, POM121L2, CGNL1, PCYT1B, EPCIP, TNFSF8, ASPM, SLC31A1, DOCK4, TRAPPC1, IL16, SNX14, KRT15, PPP2R3C, CMYA5, COL18A1, PACSIN1, JPH1, LIMA1, CNST, CC2D1B, AIF1, NME7, MYOM1, CD72, TECR, TMBIM1, SLC35G2, GSTA3, DDX5, KCNV2, PPEF2, TRPC6, ZFP57, KRT72, HIF1AN, SUMO4, CYP51A1, ZNF365, ACSBG2, C11orf71, TNFSF10, TFEC, LDHB, IL12RB1, GRIK3, EXOSC7, SRGN, PGM2, LRRC47, KLHL33, ASIC3, KANK3, SIDT1, P2RX1, TMEM125, HVCN1, MZF1, GINS1, ST6GALNAC5, STAMBPL1, PKNOX1, CCL22, PYGL, RBMS3, RBPJ, CD58, C19orf12, BCOR, SERP2, TERF2IP, SAMD3, CSRNP1, CXXC1, ITPR1, EMC7, PLAC8, APPL2, HDGFL1, MYO1D, NRP1, LRFN1, COMMD7, TMEM161A, TRIM32, PYHIN1, ABHD16B, DEF8, SLC9A7, STXBP4, MCOLN2, ATXN7, PTRHD1, CCNY, PEX5, LAPTM4B, SLC16A10, RNF32, SMAD2, CABS1, BCS1L, CREM, FBXO33, TSLIG3B, AHR, PHOSPHO1, AURKA, SMCO4, CD44, LHX2, CCND2, CYTIP, DMWD, PMM2, TTBK2, MICU1, SHKBP1, WNK4, WIPI2, DHH, HYPK, NPAS1, ODC1, LONP1, PI4K2B, ICAM3, MRPL19, AVPR1A, CCNB2, SPEM1, AKAP5, PMEPA1, DDX6, EMD, BOLA1, APOL1, SLC41A3, DGKE, ZCCHC2, GGA3, PLK4, SLC7A5, ZDHHC16, CDKN1A, LRIG1, RPS23, SELENOM, SLC26A11, ZC3H7A, HID1, STUB1, SLC31A2, PHF1, FOXL1, UTP4, H1-2, ZFYVE19, NFATC1, PHF21A, RAD51AP1, MMP11, LAMP3, DGKH, DAZAP2, IL25, OBP2B, MAP4K2, CSMD1, IL2, SFSWAP, ZNF808, DMGDH, FAM78A, FOXP3, OLR1, NADK, FOXG1, CAPG, BAIAP3, GRAP2, ZBTB1, TM6SF1, FGD2, EVI5, FMC1, SRSF12, GAL3ST1, IRAG1, AASDH, BCL6, IBA57, UNC119, HOPX, CDKN2D, LANCL3, CDKL1, FGFRL1, TK1, KRAS, PKM, TRA2A, TCTA, SKI, IRGM, ZNF708, PSMB9, ALDH3A2, BKGD, TRIM24, ALDH2, IPMK, BACH2, IFIH1, HOXD8, CFAP45, APOBEC1, OSBPL3, L1CAM, BCL2L11, LRRC59, BHLHE40, EIF4E3, IFITM1, EFR3A, ADTRP, PDE1A, H3C10, GPC3, RRAS, AKAP19, ARFGAP3, CSNK1E, HAVCR2, TAPT1, TMEM270, TMEM158, TLR3, CD8B, SLCO3A1, EDA, ATXN7L1, HACD1, INSL6, ARHGAP29, THYN1, GLRX3, NBPF10, SPTSSB, YDJC, GJA1, TFPT, SMOX, STARD4, SLC25A51, RHOB, MYO3B, CXCL2, STAT1, WNT9B, FAM174B, TBC1D4, RPL36, PRKAR1B, MMD, RPS10, RUMY1, IFIT1B, COPS8, GCSH, LEO1, CDC20, ADGRL2, WDR53, ADAMTS10, GRAMD2B, PGLYRP2, IFI30, CHIT1, AZGP1, ANKRD6
Column: 41467_2021_22975_MOESM7_ESM.xlsx-4_Genesets_used-Unnamed_87
Caption: the core eTreg cell genes, including BATF, CCND2, CCR8, TNFRSF18, and VDR, (Supplementary Data **4**)  Supplementary Data 4

Genes (318): POP5, RBM38, FILIP1, GPX2, ESRRA, HOPX, VPS13D, RAP1A, CSTPP1, PTCD3, RFC2, MYB, PGAM2, EHMT1, KRT7, GALNT10, RAB34, HS2ST1, RBM43, LCLAT1, ELAC2, MRPL57, SMS, DRC1, IL17RE, IFRD2, PIGT, TOP2B, RGS13, TEAD1, NELFCD, PHOSPHO2, PRG2, DIP2C, CNN2, SLAMF8, CPNE5, HYPK, RAB7A, CTDSP1, BCKDHA, PGC, DNAJC19, TSGA10, WNT3, SAE1, AGFG1, UBR7, RABIF, PAX5, KLRC1, RIPK3, ALG1, SRM, FEZ2, UCKL1, PKD2, MYO1F, TENT5C, BST2, FBXW4, NFIC, FUNDC1, KLF13, CFLAR, YTHDF3, NUP133, CALR, API5, GRPR, TSSK2, TXN, GPN2, PENK, DUSP16, OGFOD1, COL9A2, GPR153, SLC25A37, AFF3, GPR174, RAB35, TOGARAM2, GPD1L, ADGRA3, MRPL11, GOLGA5, LRRC32, HARS1, ECH1, RFESD, NEU3, MCM10, ID3, MEGF9, CARD6, MKI67, DACH2, S100A10, HTATSF1, PGBD5, VPS54, SPMIP5, CHEK1, PHLDA1, INPP1, STAR, DRC4, TLK2, CYBA, FDFT1, PNPO, MTMR1, CPAP, UPP1, CD99L2, ANKRA2, TINF2, BTBD19, UBE2B, CBY3, DZIP1, RAB12, RIT1, WNK1, GPATCH8, MON2, PSMB9, ADAM7, KCTD1, CXCL2, RAB33A, ZSCAN26, COL14A1, TK2, PLEKHG1, GKAP1, CYTH3, HLA-DRA, TEAD3, IFIT3, SPSB2, DENND5A, OBP2B, CD52, UBALD2, MTPN, TXNL4A, ENC1, SFT2D2, TBC1D1, FOS, GGT5, MYO10, LRRC52, TMEM139, PLAT, SLA, DYNC2I1, C8G, NDUFA12, HSPBAP1, CKS2, DNAH8, TIPARP, CLPP, USP9Y, MARCHF7, E2F4, EEF1G, P2RX5, NAB1, CLIP1, TRPM1, P2RX4, APLP1, ACADVL, STXBP5L, CEACAM19, MED20, PPP2R2B, FAS, CYSLTR1, G0S2, CDKN2B, NR0B1, RCSD1, UBA3, ISCA2, TNNT3, OXSR1, FRZB, CCDC28B, FOXO3, FGD5, SSB, CXCL3, CHD9, N4BP1, ZBTB4, BUD23, BAZ2B, TUBA1A, CACNB4, SNX1, ZFP36L1, SLC66A3, DNAJB2, CASP4, GDPD2, IRF3, PXN, TMCC3, EPB41L1, GPR18, RHEBL1, TMEM252, NDUFAF1, CORO2B, TRIM31, GPI, BCL3, SIDT1, FGD6, TUBB2A, RGS5, POLR3G, KDELR3, CENPE, SOCS3, PKP4, APOBR, CHST15, STARD7, LYAR, CRELD2, PLAGL1, GGNBP2, CCND2, SLC3A2, CCS, PHF11, SEPHS1, TMCO6, EBP, CDKN1A, KRT80, GRAMD4, PEBP1, CCL17, H1-2, CHRM4, CNPPD1, SGPP1, CACNG7, APOL2, AVEN, SAMSN1, VDAC3, AHSG, OSBPL3, DDN, TET1, KRT35, RCHY1, UBE2E1, LYRM9, MAP2K1, GMNN, RAB44, AXL, TMEM119, CCR2, AP2A2, HIF1A, TLE3, CXCR4, DMTF1, MRPL2, SREBF2, CD27, FKBP1A, SERPING1, SLC30A2, GPR101, TMTC4, FBXW11, FECH, CCNI, ANKRD11, ZNF101, SPMIP8, TFAP4, ATP1B1, NXF1, SLC35D1, TRPV5, TIMCC, IDH3A, ATP5PB, TRAF3IP2, PHF21A, PML, CD200, MCUB, RPL28, KARS1, PTPN1, ACP5, ITK, PACS2, KLHL6, CRKL, TXNRD1, CENPN, IRAG2, IFITM2, PCDH1
Column: 41467_2021_22975_MOESM7_ESM.xlsx-4_Genesets_used-Unnamed_88
Caption: the core eTreg cell genes, including BATF, CCND2, CCR8, TNFRSF18, and VDR, (Supplementary Data **4**)  Supplementary Data 4

Genes (316): AAK1, SNX19, TPRG1L, SLFN13, ETHE1, LAT2, SNAP29, SYN2, MOSPD3, DDX31, ISG15, ETV7, SLC25A25, IGLL1, KDELR2, CDK18, PHF20L1, CDK20, HTRA4, PRM2, PURA, CRLF3, OMP, FAM184A, RTN4, NDC1, DCSTAMP, TNFRSF1B, CHCHD5, CDR2, FBL, KBTBD2, LDHB, SNX3, HSD17B13, NSD1, PAK1IP1, ROBO4, HOXB4, TRMT13, DBNDD2, GNB4, TMEM14C, AP3S1, PIGU, OPA1, FMNL3, DNTT, ARHGAP42, HECTD2, SDC4, GSTM1, GHITM, PRPS1, HMGB2, NSG2, MTRF1, YPEL2, HS6ST2, CCDC181, POLR2D, SNU13, GCNT1, POU1F1, TRIM32, LYZL4, CDK2AP2, CD1D, GZMA, CALU, RARG, TBC1D15, JADE1, ROCK1, SLC30A4, SLC11A2, CDC14A, IL12RB1, GCH1, FOXI1, PLEKHA1, GPRC5A, MUC2, PLK1, OLFM1, NUP37, PRKX, UBR1, SATB2, EIF3B, ARF1, LST1, BTF3L4, TXN, TMED10, TOR3A, UTP4, GSPT2, LGALS9, GOSR2, MN1, CCL21, HEXB, PGLS, PTPRE, FBXL5, WASHC3, GLIS2, TEX15, ERMAP, CEP164, ADGRL1, GRK1, TOB1, OSMR, AMPH, SMYD1, GZMB, CRMP1, NIPSNAP1, CHAMP1, CHKA, HVCN1, ZMYND8, OR7G2, FZD6, EPSTI1, HID1, PHKG1, MED22, RFXANK, MACROH2A2, AVEN, FNTA, ERMN, SDHB, ZEB2, SAMHD1, GLRX2, GJA8, USP17L2, PRMT2IP, POLH, PRPSAP1, MRPL42, MRPL9, DENND2B, STAP1, SNX13, EEF1B2, USP24, TLNRD1, LTA, ADAMTS6, RAC1, PTPN13, PLS3, FBXO45, SIVA1, MICAL1, ILF2, TMEM167B, ITGAE, AFF1, KLK2, LHX9, ELOVL7, PKP4, CEACAM21, TLX3, PDGFRB, IL6ST, P4HTM, METTL8, SH2D4B, ATP6V1A, STX6, RTN1, NCALD, CCR5, SRL, MOAP1, GCNT2, HLA-B, HIC1, CLDN25, STIMATE, SKIDA1, MSX1, TNR, EZR, CCNG1, RAB10, GTF2H5, DAZAP2, TLL2, PCDHB15, SERINC5, RRN3, DDX5, FBXO10, CD93, ZBTB10, EPHA5, TRPS1, IGFLR1, RPRD1A, CXCL8, STAT5B, ARHGEF10L, DUSP4, PMEPA1, ANKRD12, SESN3, CD3E, RBFA, USP40, PHLPP1, ATP6V0A2, RPA1, ZYX, ADM, MBD3L1, LAMA3, PEAK1, DEPDC1B, LGALS3, AP1S2, PEG3, VMA21, FAM117B, RELB, CCDC110, INTS6, CALCA, KLF7, GSTM4, RCAN3, ZFP36, POMGNT2, SUSD2, CXCL13, FKBP1B, BLOC1S3, NFIX, ESF1, LPO, LAX1, PIK3R6, NLRP4, ABCF2, NCBP2AS2, TIFAB, ARHGAP19, TRIM39, CPNE5, CCNB2, ABCB1, DECR2, HEY1, MBD5, KIAA1217, GBP2, C10orf105, HSPA5, ERLIN1, SDC2, AHNAK, PTCD2, GAS1, LHX1, CAMSAP1, NMRK2, SP100, PRMT1, CYP11B1, ID3, POLA2, GALNT12, MYB, ACAD8, PSME1, FYTTD1, ZNF329, RPS3, STMN3, M6PR, DDX27, SLC7A5, IFI35, CC2D1B, SNRPC, PLG, TRPT1, SEZ6L, NFATC4, MRTO4, PPP6R1, IFIH1, STX16, DLGAP5, TTC32, RAB8B, TMBIM1, TANGO2, TEC, SLC9A9, BTN3A1, BCL2A1, NDE1, SLC17A9, SPINK4, SPTSSA, ARL6IP1, NKAPL, BUB1
Column: 41467_2021_22975_MOESM7_ESM.xlsx-4_Genesets_used-Unnamed_89
Caption: the core eTreg cell genes, including BATF, CCND2, CCR8, TNFRSF18, and VDR, (Supplementary Data **4**)  Supplementary Data 4

Paper: PMC8113485 (part 8 of 23)
